Paper: PMC12611088
Source: Rummagene, which extracts columns of genes from supplementary tables. Genes are given as human symbols even where the study used another organism, and not in the table's order.

Column: cancers-17-03427.nxml-Table_8-HRR
Genes (6): CHEK2, CDK12, BRCA2, ATM, PALB2, BRCA1
